Paper: PMC4379050
Source: Rummagene, which extracts columns of genes from supplementary tables. Genes are given as human symbols even where the study used another organism, and not in the table's order.

Column: pone.0122525.s002.xlsx-Sheet1-Symbol
Caption: muscle expressed 55 genes that were enriched relative to the Ross 708 D21 samples (**S2 Table**)  A table of all genes determined to be differentially enriched in either the Ross 708 or Illinois line, at the D21 time point.The table columns (in order) are the Entrez IDs, gene symbol, the line in which the gene is enriched, the log2 of the ratio of the Ross 708 RPKM to the Illinois RPKM, the mean RPKM for the Ross 708 samples, the mean RPKM for the Illinois samples, and the individual expression values (in RPKM) for each library analyzed.(XLSX)  Click here for additional data file
Genes (148): ABCA9 ABCC3 ACE ANGPTL5 ANKRD2 ANKRD29 ANXA2 ANXA8 AP3B2 ARSJ B3GALT1 B3GALT2 BCHE BPI C1QTNF8 CCDC125 CD300A CD72 CD9 CDCP2 CDH19 CDH8 CDK15 CHODL CHRM4 CIMIP4 CLTRN CNGA2 COL21A1 CRYBB1 CSRP3 CSTA CYFIP2 DAZL DLG2 DPEP2 DUSP5 EGR4 ELOVL1 ETV7 F13A1 FABP4 FAM149A FAM81A FANCB FBN2 FGB FGF16 FGFR2 FHDC1 GJA3 GJB6 GLDN GPM6A GPR183 GPR37L1 GREB1L HEPHL1 HOPX HPD HPDL HSP90AA1 HSPA8 HSPB7 IFI30 IGF1 IGLL1 IPCEF1 KNG1 LAMA1 LHFPL5 LMOD2 LRFN2 LRRC3B LY86 MARCHF3 MATN3 MBP MEI1 MGAT5B MILR1 MS4A15 MUSTN1 MYBPC1 MYH13 MYOZ2 NCF2 NETO1 NPL PDE6H PDGFD PJVK PKIB PLN PNOC PRODH PRUNE2 PSCA RBP1 RDH5 RNASEL RNLS RRAD SCG2 SCNN1B SCRG1 SECISBP2L SEPTIN3 SH3TC2 SLC22A15 SLC23A3 SLC2A11 SLC47A1 SLC47A2 SLC49A3 SMPX SNCA SOST SOX10 SPRY4 SS18L1 SSTR1 SSTR2 STAC STMN2 STXBP5L SYNPR SYTL2 TAGLN3 TBX19 TFCP2L1 THBS4 TLCD1 TMEM108 TMEM74 TMEM9 TP53I3 TTC9 UCHL1 UGT8 ULK2 VIT VSNL1 WFIKKN2 WNT10A WT1 ZC3H12C ZNF385B

Column: pone.0122525.s001.xlsx-Sheet1-Symbol
Caption: to the Illinois samples, while the Illinois muscle showed enrichment for 96 gene transcripts (**S1 Table**)  A table of all genes determined to be differentially enriched in either the Ross 708 or Illinois line, at the D6 time point.The table columns (in order) are the Entrez IDs, gene symbol, the line in which the gene is enriched, the log2 of the ratio of the Ross 708 RPKM to the Illinois RPKM, the mean RPKM for the Ross 708 samples, the mean RPKM for the Illinois samples, and the individual RPKM values for each library analyzed.(XLSX)  Click here for additional data file
Genes (162): ACAD9 ACADSB ACE ACSBG2 ACTA1 ADAM33 ADSS1 AMH AMOTL1 AMPD3 APOD ASB10 ASB12 ATP2A2 ATP2A3 BCHE BPGM C1S CA2 CALM1 CAMK2G CAPN2 CAPZA2 CARHSP1 CASTOR2 CD36 CERS4 CHRM4 CKMT2 CLIP4 COA3 COQ9 CPT2 CYP27A1 DARS1 DDR2 DHCR7 DKK3 DUSP8 DYNLL2 EGF ENAH FAABTP FANCB FANCL FAR2 FOS GAA GAPDH GATB GCAT GLO1 GNPTAB GPR160 GPR20 GSTO1 H6PD HEPH IDH1 IFIT5 IGF1 IGF1R INSIG1 JMJD6 JPH3 KAZALD1 KCNJ12 KCNJ8 KIF21A KIF23 KIF24 KLHL22 KLHL38 LDHA LINGO1 LMOD2 MAPT ME1 MIPEP MLF1 MOSPD2 MRAS MRPS6 MSMO1 MSTN MT-ND2 MUSTN1 MYBPC1 MYBPC3 MYBPH MYH3 MYLK2 MYOZ2 MYOZ3 NCAM1 NKIRAS1 NOS1AP NTMT2 OXCT1 P2RY1 PAQR7 PARP4 PGK1 PGM1 PGM2L1 PGP PHKB PHKG1 PHOX2B PIK3R6 PLA2R1 POSTN PPARGC1A PRKAB2 PRKAG3 PTER PTGDS PTGFRN PTS PVALB PYCR2 RALGPS2 RBM38 RFTN2 RHPN1 RPE RPL3L RRAD SCRN3 SESN3 SGMS1 SHROOM3 SINHCAF SLC16A6 SLC1A4 SLC30A1 SLC7A1 SNTB1 SNX10 SNX5 SQLE SRSF4 ST8SIA6 STBD1 STK17A TAGLN TATDN1 TFRC THBS1 TKT TMEM52 TOM1 TPI1 TRIM29 TUBA4A UCP3 ULK2 VAMP1 VASH2 WFS1 WIPF1 ZNFX1
